Paper: PMC12596986
Source: Rummagene, which extracts columns of genes from supplementary tables. Genes are given as human symbols even where the study used another organism, and not in the table's order.

Column: MCO2-6-e70471-s001.docx-5-Table_S6_Differentially-Expressed_Proteins_in_Sputum_Supernatants_across_Clusters_FC_1_5_P_0_05
Genes (102): CLCA1, DSG3, TMC4, H1-4, GOLM1, CST4, STIP1, RNH1, DSP, DSC2, LTF, TYMP, SPRR2D, LYPD3, CST2, CRISP3, SMR3B, ECM1, KLK1, SCGB2A1, ORM2, AKR1A1, AFM, APOE, KRT1, CDH1, TGM2, APOA2, ZG16B, AMY1A, HNRNPD, MDH1, SFN, A2ML1, LCN1, UBA1, VIM, PLEC, CST5, TSN, MUC4, RAB7A, SPINK5, TUBB, VASP, CHI3L2, SPRR3, SPTBN1, ORM1, SERPINB13, CKB, ARPC4, TGM3, SERPINB3, CST1, APOC1, PEBP4, CA6, PROS1, TPM4, HNRNPM, IL1RN, FBP1, GOT1, EIF5A, SBSN, BPIFA2, S100A8, CSTB, SPTAN1, DBI, SPRR1A, HCLS1, LPO, EEF2, ENPP2, C8G, ARPC1B, RNPEP, PSME2, F5, MUC7, CNDP2, WARS1, HSPA4, HNRNPA1, RETN, GLOD4, STOM, MUC2, HNRNPA3, FERMT3, MUC5B, PPP2R1A, ARPC3, UGP2, SPARCL1, GP2, RACK1, GNAI2, PTGES3, ANXA6
